Paper: PMC3078861
Gene lists read by software from the paper's tables and supplementary files (Rummagene). Names were converted to human gene symbols, whatever the organism studied; row order is not kept.

Column: 1471-2105-12-86.nxml--F
Caption: they were manually annotated via GO terms or SP keywords, as above (see Table **3**)  Indirect Functional AnalysisTarget Gene-CXCL12AGTR1LDOC1MATR3BACH1TM6SF1TP53INP1
Genes (8): CDKN1A, MYLIP, PTEN, BACE1, E2F1, ARID4B, NCOA3, HIPK3

Column: 1471-2105-12-86.nxml--Unnamed_4
Caption: they were manually annotated via GO terms or SP keywords, as above (see Table **3**)  Indirect Functional AnalysisTarget Gene-CXCL12AGTR1LDOC1MATR3BACH1TM6SF1TP53INP1
Genes (7): AGTR1, CXCL12, LDOC1, TM6SF1, BACH1, TP53INP1, MATR3
